Paper: PMC7200771
Gene lists read by software from the paper's tables and supplementary files (Rummagene). Names were converted to human gene symbols, whatever the organism studied; row order is not kept.

Column: main.nxml--Gene
Caption: A375 cells found by RNA-seq. The primer sequence for the qPCR is shown in **Table 1**  Primer sequences for RNA-Seq validationGAPDHIL-6IL18IL36BILDR2IL-32TBC1D3DSPANXCCOX7B2SSTR1VCX3BMYOCDSPANXB1SH3GL2OR51B5BASP1
Genes (15): IL18, MYOCD, OR51B5, TBC1D3D, IL36B, GAPDH, VCX3B, ILDR2, SH3GL2, SPANXC, COX7B2, BASP1, SSTR1, SPANXB1, IL6
